Paper: PMC12483565
Source: Rummagene, which extracts columns of genes from supplementary tables. Genes are given as human symbols even where the study used another organism, and not in the table's order.

Column: jci-135-192923-s112.xlsx-Table_S3-Unnamed_1
Genes (903): USP49, NLRP3, CD53, CNN3, C1QTNF6, KLF7, OSMR, MBOAT1, SERPINI1, SLC22A3, THBD, TLR6, TCP11L2, LONRF3, ELK3, IRF2BPL, MYOF, LIMD2, GPD1, DUSP14, PARP8, UROS, SELL, ACHE, THEMIS2, TYROBP, GNA15, FKBP9, SLFN5, SH3TC2, TFRC, ZNF521, C1GALT1, RIN2, FNDC3A, ABI3, MYLK3, FUT4, BIN1, MAP3K14, POLR3D, CA2, TRPS1, CYP2F1, IGFBP2, DLG4, CISH, KBTBD11, LIMA1, ST8SIA4, SLC35F2, SLC35E3, TRIM10, ENTPD1, SHISA2, TLE3, PBXIP1, HOXB4, NXPE4, NDST2, GIMAP1, LCP2, ABCA9, CHD7, TRIM58, GLIS3, EPOR, ITPKB, SFTPD, ADAM11, TFR2, PRKCA, SPATA46, NUDT9, CDS1, PARD6B, KEL, SEPTIN8, CSF2RB, DOCK9, PHLDA2, LPCAT2, ATP1A3, HMOX1, GM2A, DNTT, TNFRSF13B, SOAT1, RTL1, NFIL3, HIP1, BCL9L, TEC, CPOX, MAN1C1, IGSF3, THY1, STARD10, MGP, PECAM1, IL6ST, TIE1, CLEC5A, CA4, PTGER2, CELSR1, SOWAHA, DCN, C19orf38, SMAD1, CD79B, SPINK2, CTSS, IL16, LY6S, MAN2A2, OTOGL, ATXN1, REC8, NDRG1, RHOBTB3, CD6, CLNK, AGER, AMOT, BAHCC1, TRAF3IP2, MAL2, SAMD14, TMEM215, SLC25A42, ACKR3, RGS2, NFIA, ICAM1, EIF4E3, GFPT1, PPM1L, ANK1, TMEM38B, NHSL2, SOCS1, ASPNAT, DENND1C, HDAC5, RAB11FIP4, MTHFD1, SH2D5, GPC3, TESPA1, P2RY2, SIK1, MFSD6, SELP, UGCG, GAS7, KLF6, KRT14, PTGER3, TIFAB, SLC7A8, NCS1, CD33, REG1B, SPON2, FAM114A1, AFDN, DECR1, CCNE1, GRAP, IFITM1, TMC8, ATRNL1, SERINC5, CD27, CYP11A1, CLEC4C, GJA1, CCN1, LYZ, TTLL12, SMARCA2, CDR2, GADD45A, LRRC25, P2RX4, TNK2, DUSP7, ATP1B1, BLVRB, GNA14, PMP22, EDEM3, RHOB, SFTPA1, CARD16, GP5, GAREM1, MAP4K3, DIO2, HSPA1A, TGFBI, MGLL, BPIFA1, AP5S1, CEBPD, CEACAM18, LCN2, SPTA1, TLE1, TMEM243, FCER1A, SLC35D1, CDC42BPA, JUP, XK, BACE1, ARAP3, TNFRSF14, CSF1, APLF, LY75, CLU, CD274, GLIPR1, CDK5R1, GATA1, NAIP, SPHK1, SPATA13, GMPR, ADAM15, TPST1, MYO1D, TNFAIP3, RALGDS, SLFN13, LDLRAD3, GABBR1, GATA2, NDRG2, MT1F, SNAP47, ZDHHC14, RHAG, ADSS1, TRIB2, BATF2, DECR2, ACOT1, HLA-E, CD14, HIVEP2, MEFV, NLRC4, NTNG2, VWF, PKP3, PERP, ACVR1B, PRELID2, ITGB2, GBP4, LDLRAP1, CNOT12, DUSP2, CCN2, RALB, CAMK2A, HDC, OSBPL5, C1QTNF12, NRGN, SLC25A38, KCNK12, ADGRE1, LYRM4, ALDH1A1, FECH, RPS6KA2, TMEM156, RASAL3, POLM, ORAI2, CSF3R, EMP2, GLRX5, PARM1, ZCCHC24, RNASE2, IL1R1, NINL, CHD3, SSBP3, ANKRD33B, C2CD4A, PADI3, DACH1, ELL2, TTYH2, MAP3K1, PPP1R9A, DGKG, C1orf198, RAPGEF2, ID2, ERICH1, PTPRU, CES2, ATP11A, PAQR9, CRIP2, ANXA2, VILL, ITGB7, PTGIR, EMID1, LGMN, MYO1F, ATP10A, TAC3, SLC2A6, ZNF608, MFSD2B, AFAP1L1, SLC16A7, CD96, P2RX1, RAB37, PCDH7, HEBP1, S100A8, GAB2, AGTR1, CD81, TCEAL3, CTSE, SMURF1, SCRN3, CCR2, SEMA6B, PI16, HMGA2, MPL, TSPAN33, ABCB4, REEP1, PLEKHG3, NCOR2, BMF, HLA-DQA1, SLC22A4, RGS8, CTTN, SDSL, DHRS7, CA1, LMBR1L, ARHGEF25, XDH, FAM234B, ABCA3, IKZF2, ARMCX2, LAMC1, SASH1, IER3, SLC2A9, SLC45A3, THBS1, TPCN1, KRT80, APOE, UBE2W, SLC22A23, SYNE2, MAP3K5, CLSTN3, MMRN1, CES1, PWWP2B, KLHL3, CAMSAP2, GYPA, CELA1, PPM1E, PLXDC1, CLEC4E, FMNL2, TBC1D4, TSPAN8, PLBD1, ALAS1, SLFN12, CSRP3, BAIAP2, GRHL2, NR4A1, PRAG1, ITGA2, ST3GAL5, AHNAK, ACSS1, TMEM100, ZNF462, MS4A6E, AOAH, SGK1, FADS6, EEPD1, RHBDF2, SOWAHC, IL2RG, STON2, ISG20, CLEC10A, CLYBL, PHYHIP, MDGA1, CXCL9, ITPR2, TP53I11, LSS, MBOAT2, GPSM2, AKAP12, ARHGEF28, ZBTB46, TSPAN32, S1PR1, MGAT5, SLC18A2, TMEM98, PIK3CD, MAPKAPK2, ADD2, PLVAP, HLX, PTPN13, PIM1, S100A9, SOX6, HPSE, SFTPC, ARL11, UGT1A6, ABCD2, COTL1, PHF10, HSPA1B, TSPOAP1, CCND1, SCGB3A2, CHCHD10, S1PR3, PLAC8, TNFSF10, CFP, NEURL3, IL7R, UBAC1, NEBL, CA7, CLDN5, CD200R1, GSTM3, RHOQ, GPR171, PTGR1, BOLA3, F13A1, UBLCP1, CMPK2, SPIRE1, PLAGL1, CYSTM1, TSPO2, NLRP1, LRG1, S100A6, MMP8, SOCS2, CCND3, RGS10, RUNX3, HAAO, MAP4K4, SCNN1G, UNC93B1, HRH4, STARD8, CDKN1A, ABTB3, CST7, SOX4, HLA-DRB1, SHISA5, RHBDL3, SLC14A1, SERPINE2, ARMCX4, GPSM1, REM2, SLC34A2, SGIP1, MET, CPD, RAB19, NET1, ARID5A, HMGN1, TPD52, HMBS, IL15RA, MGAM, DSE, ADGRL1, TLR1, INPP4B, RAB11FIP1, FKBP1A, BIRC3, IL10RA, DMKN, INHBB, FOXH1, PLXNC1, MCF2L, LRRC75A, IFIT1B, HACD4, AQP11, PPP1R3B, TLR7, CD74, MPPED2, MS4A2, ANO10, KIF26B, CHN2, SYNE1, LBP, FBXO10, GDPD1, PLOD3, PAPSS2, LRP1, C4B, BMP1, PTPRF, DAB2, TMEM41B, PRSS50, CD34, ZMAT3, LYVE1, FPGS, PICALM, EMB, MMP19, ROGDI, CD55, TMEM178A, DKKL1, SLC30A2, RHOJ, FLT1, IFI44, AXL, SLC28A2, ATP1B2, KLF2, EDNRA, MLLT3, COBLL1, ZNF831, ID1, TCP11L1, CAPRIN2, RGL1, TPM4, SLC38A5, SEC14L2, SDC1, SNTB1, ALOX5, P2RX7, FBXW4, BGN, EPDR1, SLC2A1, SH2D4A, MPND, CARHSP1, TCAP, HDAC9, PCP4L1, ABCG1, PLAU, SIGLEC10, PLD4, KRT8, MYADM, TCN2, PRKCQ, SPTB, HPN, SATB1, CD9, CLSTN1, SCARF1, BHLHE40, SEC14L3, NRP2, PDE8A, ECM1, PKLR, UBXN2B, ANTXR2, B3GNT8, SCGB1A1, DUSP22, MYL7, LYPD2, CARD6, CMTM3, GZMB, HEMGN, CDH1, PRR5, SPPL2B, ASNS, PKHD1L1, CTSG, ARHGAP26, MATN2, TGFBR3, HOMER3, GSTM1, NLRC3, CCDC9B, FCN1, TMEM132A, EPX, NFAM1, TMCC3, ZNF467, COL5A1, FN1, RTN4R, CAMK2D, RAMP1, GOLM1, FAM20C, PLA2G15, ST3GAL6, SPP1, ARHGEF3, IQSEC2, AQP9, NEFH, CHFR, CD93, RECQL4, LHFPL2, NXPE2, CENPV, NCKAP5L, LPXN, RYK, PRICKLE1, SLC46A3, MARCKSL1, RAI14, CD24, BCL2L11, ALDH1B1, ARAP2, LMNA, GSN, RBPMS, GADD45G, CA13, CLEC11A, FMO1, MINPP1, NPL, ARID5B, CNTNAP1, TMEM176A, CFAP57, LPL, SDC2, FCGR2A, ZNF516, SLC43A2, CLDN4, CAVIN2, CD48, GPC4, LAT, CASP1, RBFOX2, CAMK1D, SIGLEC9, GBP5, EHD3, ENPP5, RFX2, BMX, SAA1, PRG2, KLF1, INPPL1, TSPAN2, DUSP16, SH3D19, FFAR2, CLEC7A, TENT5C, PTPN14, GPX3, CCM2L, NEDD9, KLHL12, RSAD2, SCIN, SH3BP5, RXRA, ABHD15, IL21R, SYNPO, CHST14, CD82, OLFM1, REPS2, BTLA, L3MBTL3, DSP, POU2F2, IL33R, PTGS1, LUZP1, CSF1R, ITIH5, CCDC8, MFGE8, CORO7, NAGK, CPLX2, AMMECR1, GLIPR2, NUAK2, NRROS, CYP2B6, HSD3B1, CLDN3, ITGAL, MX1, ELOVL7, IRF7, TJP1, TIAM2, MANSC1, DOK2, KMO, FAM174B, ART4, HCK, KCNG2, NOG, PODXL, PIK3AP1, MT1X, DGLUCY, ITGA6, CCL7, TNFAIP2, CERCAM, NQO1, FRAT1, DRC12, PLA2G12A, STXBP1, APLN, INMT, NFKBIE, PLAUR, IL6R, CAPN2, MGST1, MDFI, TMEM267, FYN, ERMAP, ABCG4, PLPPR3, C1orf21, AMPD3, GBP2, ANGPTL2, SLC40A1, TREM1, CXCL1, MYH10, VAMP5, STEAP3, SLC36A4, SLFN12L, TRIM2, TIMP3, ABCA1, CLDN18, MICU1, PDPN, COX6B2, FGFRL1, FMO2, DMTN, PEG10, NAV2, GADD45B, SEMA4D, RUNX1, AQP1, LMO4, CASP3, LAT2, TNS1, ADORA3, SLC25A21, TM4SF1, PRDX4, FADS3, TMEM119, EHHADH, KIAA2012, RNASE4, NIPA1, AGPAT3, TLR2, BEX1, FAM222A, CPA3, GATM, GALNT3, RHOBTB1, OTULINL, MILR1, RETNLB, MIMS2, HOMER2, FOSL2, SCD, COL4A2, CD300A, MFHAS1, CLEC12A, PPP1R18, ALAD, FNDC3B, CYP39A1, HP, VIM, MS4A6A, COL4A1, CD300LB, IGF2R, NRP1, RGS9BP, TF, LY9, PARVB, PTPN3, ATP7B, SIPA1L2, FGD2, EMP1, HIF3A, ENAH, CD84, GATA3, MGST3, KCNJ2, HOPX, SLC31A2, PLXNB2, SMPX, SLC2A8, S1PR2, ALDH3B1, LONRF2, NKX2-1, EVL, DAPK2, C3, CD180, PLCB1, RHD, TIPE2, DYRK3, NRG2, SLC9A9

Column: jci-135-192923-s112.xlsx-Table_S5-Unnamed_2
Genes (1624): TUG1, DDX52, FNIP1, SOS1, REC8, CYP11A1, RASGRP2, CYBB, APBA3, PGRMC1, USP18, EXOC5, UBASH3B, MKRN1, CLCN7, PGA5, SLC20A2, P2RY14, PNRC1, OTUD3, SH3BGRL, TBC1D23, ATR, SLC19A1, CEP83, PURG, SREBF1, SEPTIN4, ELMOD2, DPP4, RRP12, NR1D2, DACH1, OPLAH, TAOK1, ANKRD44, MAP3K5, CIBAR1, PPARD, ITIH5, EPB41L4B, HAVCR2, LPCAT1, GFRA2, FASN, MED7, POU2AF1, IREB2, PAM, CHRNA5, KLHL8, ADD2, ELOVL7, CTSC, PHLDA1, ZNF322, SLC12A4, LGALS3BP, GSN, SERF1A, ITGA4, VOPP1, EID2, APOE, SOCS2, BPNT2, SMTNL2, CD79A, TGM2, DAPK3, PNPLA6, WLS, REEP1, INPP5F, CACTIN, MMRN1, LCK, PSIP1, P4HA1, DDX24, KLF3, MYO1F, SRSF10, GMPS, OAF, CARS1, SFRP4, RLIM, PDE8A, SLC4A1, TSPAN6, NAT1, HPRT1, GIMAP1, GKAP1, BUB1, ATAD5, LPGAT1, IRF7, MT-ND5, FAM43A, SCN1B, PROSER3, C11orf24, SATB1, CCDC122, SPP1, BBLN, HOXA9, SNRPB2, GORAB, CHPF2, UBXN7, HMGB3, SNAP23, AIF1L, NISCH, MRPL38, CBFB, PLA2G4A, PLAUR, DEK, UBE2W, BHLHE40, GPCPD1, GPBP1, CD19, GUCA2A, PPP6R2, MCM2, FOLR1, LZTR1, ZNF281, SLC7A8, FXR1, EBF1, UBE2V2, HLF, RNF139, HDAC11, OSBPL3, RGS12, CADM1, ZDHHC20, CHRM1, ERBIN, HGF, APOO, TMX3, XAF1, SPRY2, STARD10, MPLKIP, ARF4, ARFGAP1, FMR1, ZNF429, ADSL, GLS, TRAK2, C3orf52, ZYX, PMP22, NAA50, SEC14L2, PEX13, LMNA, MARS1, TAF6L, GAS2L1, SNRPE, SEMA4A, ARAP2, DVL1, ZNF420, CAP2, FBXO30, MITF, CAD, ATP11C, TIMM8A, DRC8, INTS1, BAK1, MCTP1, EIF4E3, TRIM9, U2SURP, NSUN5, TNFRSF19, OAS3, CENPL, AMPD3, MDGA1, TMOD1, RNF138, CARNMT1, REEP6, PDCD11, SOX6, L3MBTL2, BYSL, NOP56, RTEL1, CDC42, NUSAP1, HOXA10, LGMN, TBC1D25, RFESD, PARM1, C1QTNF12, HGFAC, TIPIN, BRD10, RUMY1, NCS1, LDLRAP1, SCFD1, AGPAT4, STAT1, MTOR, THOC1, PACSIN2, EGLN3, MIF, ATP8B4, DNAJC2, UBE2G1, SIPA1L3, HLA-DOB, OSBPL5, CLDN4, REM2, BMI1, ARPP21, NEK7, EIF1AX, FCER1A, AASDHPPT, MYO19, ARMCX3, SLC29A1, SLC25A36, WTIP, SCIN, ZC4H2, TMX1, RANBP6, TINAGL1, RSBN1, ETFRF1, ZNF329, SRP9, MRPS24, KPNA4, SNX6, CD200R1, PPP4R3B, LRRK1, FRMD4B, FADS2, ADORA2A, STK10, SAMD13, SVIP, OASL, VPS26A, CBY1, MAU2, DNMT3A, TRIM10, SLC6A13, KIF20B, JCAD, FAM199X, RIF1, ACP5, ACTR2, HOXA7, PECAM1, MFAP1, FUNDC2, MT-ND1, C1GALT1, FCN1, CSDE1, SUCO, WDR35, TMSB10, IL18RAP, ENPP5, IBA57, MTMR4, E2F4, CUL2, AGPS, PPP3R1, PGGT1B, UEVLD, MYCT1, HAUS6, PIK3AP1, RERE, LCORL, CST6, CNTLN, MOV10, PTMS, NEURL3, PGM2L1, NDC80, STK26, ETFBKMT, ST8SIA4, FXN, PNPT1, ZNF638, SSBP1, ZFAT, GTPBP1, EXTL3, CWF19L2, ARFIP2, TOP2B, CYC1, FAR1, LRRC2, WNT2, HAAO, CPA3, CCNE2, TMEM167A, KIFAP3, ANK1, TTLL4, ERI3, CHN2, GEN1, STAG2, FKBP7, PHLDA3, MAOB, FRAT1, AFG1L, KDM6B, CMPK2, PTPN13, CRYBB1, PTGIR, TESPA1, SPPL2B, CPVL, RANBP2, SNX5, M1AP, BAG2, NIPBL, MT-ATP6, TMEM63B, SLC2A8, RSRP1, NDUFAF1, STEAP3, CLPTM1, PRPF39, GBE1, CEBPA, AKAP7, YTHDC1, RBBP8, VPREB1, RASA1, TENT2, SLC35A4, XIAP, RPS6KA5, NCF1, WDR44, GET3, MYADM, MARCHF3, TTLL1, FASTKD2, ETS1, PML, ITGB3BP, YARS1, ZDHHC14, SGCE, CDC34, ZNF681, GADD45G, ATAD1, CREBRF, RGS2, PRSS36, DENND1C, UBAC1, ESF1, CCDC88A, TMEM273, CUL4B, DOK2, ZNF341, NAP1L1, CD36, DPP9, TM9SF3, LAT, ACADVL, SQOR, CLEC5A, PC, PTPRCAP, GEM, FAM156A, GFRA1, NOP2, SLC9A1, TSEN54, RND1, TMEM263, ARHGAP15, IFI35, SWT1, TRMT10C, MED21, TRIM23, CXCR4, ROCK1, TUBG1, LRRC14, CD96, ADAR, FKTN, MPHOSPH8, ZHX1, SLC16A6, CYTH4, EMC2, CNOT7, AP3S1, SGMS2, MAGT1, SMC6, CAMP, HRH4, NDRG1, LIN7C, OFD1, ZNF292, CCL17, POLR1C, CDC14A, TNFSF14, PHACTR4, MIS18BP1, UPF2, DPF1, PLXNA1, CD300A, PRKCA, HHEX, SGO2, TMEM109, ATP13A1, PLEK, KIF26B, KATNBL1, CHMP2B, ACSL4, ACKR1, ITPR1, FCHO2, ESCO1, TIPARP, SLF1, PEA15, FRMD6, XPO1, NABP1, BTF3L4, BOP1, RAMAC, URGCP, B9D1, RETREG1, PDIA2, SDSL, NUS1, KLF1, CEP55, GLRX2, DHRS11, GPAA1, BPNT1, PPP1R13L, DNAJA1, CENPE, KLF8, ZNF644, KIF18A, FRA10AC1, TBC1D4, IL16, PANX1, MRPS18B, RUSC2, TMEM147, SRP54, SLC66A3, TIMP2, HLTF, INTS15, MTRR, SGSM3, KRCC1, RWDD3, FOXD2, PTS, PADI3, RITA1, WDR18, SIRT1, GBP5, MYO1D, PCM1, PGPEP1, KPNA3, GRINA, SP4, HDAC2, DNASE2B, CTDSPL2, SYAP1, HBA1, PHF14, DDX3X, PWWP2B, ETAA1, DGAT1, CENPI, KBTBD6, VPREB3, PGAM4, ARHGAP18, MED12L, INTU, IL40, MYL12B, ACSBG1, MYEF2, PNPLA8, EDC4, RNF157, CD79B, CALM2, PAX6, SPCS3, FGF13, FAM76B, RBM41, KLF5, SMPD4, PRRC2A, ACO1, ST8SIA6, GDI2, HSP90B1, VAV3, RPAIN, JAKMIP1, SLC7A6, ZBP1, CXCR2, IPO7, UBE2Q2, RPS6KA3, FANCB, HEXIM2, SZT2, SLC35F2, ART4, PRR14, THOP1, LLGL1, NRGN, CLEC11A, GNAI3, RHOBTB1, RNASE2, TDP2, TRIM47, TNNI3, IGIP, DEPDC1, LEKR1, NDFIP1, HDAC7, CMC1, SMO, NANOS1, MESP2, SKP1, BCL2, GSTT2, GDE1, CCNL1, RRAS2, C2orf69, RHAG, NT5C3A, CLEC4E, ACER3, MYLK3, ZNF121, DMWD, GNA15, CCT4, SLC4A7, HIF3A, RNPC3, CD9, ZBTB6, PALS1, SUCLA2, TENT5A, SGK3, PHIP, SMIM14, AP1S2, ANGPT1, LRRC41, LYRM2, TBCA, IL13, CIP2A, GTPBP6, LRIF1, CDC73, GUF1, EMP1, CCR2, CIRBP, ATP4A, SPEN, ESPL1, AKNA, PAK6, MS4A2, PLIN2, G2E3, ALPL, NUDT7, IFRD1, GALNT7, RALGPS2, PRPS2, ATP13A3, IFI27L2, HMGN1, STAMBPL1, CDC50A, RNF123, NPAS1, COMT, HTT, KCTD12, VCAM1, CREB3L2, ATP6V0C, ZMYM2, ABRACL, PROM1, TDO2, MPST, ANKRD12, KIF24, DUSP3, SMARCA5, ZNF266, ZNRD2, SLC18A2, PTP4A2, PARD6B, RBM12B, RECQL4, ZNF775, SLC25A42, AARS1, TAF13, B4GALT6, FGFR1, STAG1, ANXA1, ARHGEF6, CHPF, WDR81, CA3, CAMSAP2, ABHD15, TRPM7, RFX1, RNASE12, CENPQ, RBM39, CHORDC1, CYTIP, GTF3C1, RAB11A, CCDC85C, CENPH, PTEN, PAIP1, ZUP1, PANK3, CHST13, CHEK1, TMEM33, CCDC82, OLA1, SOAT2, ABCA3, ELF1, FLI1, NKAPD1, USP14, KLF6, AMD1, CAPZA2, ALG3, SCRIB, FAR2, CARM1, CTPS2, ZNF326, ZNF253, GCN1, DDX10, RAB27B, NCAPG, IGF2BP2, PTPN2, MICAL1, RAP1A, WIPI2, CRAT, IFT74, MRPL1, TP53INP1, ZBTB40, PLBD2, UQCRB, SCLY, DHX37, SLC22A4, AGFG2, ENG, CLUH, SOX5, DOCK9, CTH, HMGN3, APPL1, GZMB, SUZ12, SLC66A2, SYPL1, RPS6KA4, ID3, CELA1, PDZD8, ZNF280D, MOGS, PFKM, WAPL, PLEKHA2, MOSPD2, SMPDL3A, CCNE1, SLAMF1, EVI2A, SRCAP, TAF1C, NOP58, MT-ND4, OCRL, CLEC2D, FAM8A1, CD84, KAT8, SLC60A1, TAX1BP1, EMB, HABP4, ENGASE, SLX4, VPS35, ODF2L, NCK1, PMS1, MAP3K10, CCDC112, DDC, EPB42, RBBP9, ZBTB33, UCHL5, SEPTIN8, MND1, MMGT1, GNA12, SNAPC4, BKGD, TESK1, YIPF4, LTF, EIF5, TMEM64, CS, AGO4, GGH, AFF4, ZFAND5, IFI16, UBE2D2, SPHK1, DHX30, OGFRL1, TSPAN33, TAF1D, TMX4, ZGPAT, NRIP3, EIF5B, TCEANC, RDH12, DDT, ZNF316, PLGRKT, PRSS50, THOC2, ALG10B, OTULINL, SLC67A1, BST2, ELOC, PDE5A, PERP, DYNLT3, POLR1F, CROT, PLOD1, RC3H2, ZRANB2, FAM178B, ADGRL4, ZBTB4, SOWAHA, SLC37A3, LSS, PLA2G6, RPF2, MOSPD1, FASTKD4, RIPPLY3, PIDD1, TUBGCP6, SUSD2, PNRC2, SNX13, SAMD9L, ASB3, ZNF606, SLC25A40, PHF6, TFR2, CDK4, STRN3, MACROD2, ECSIT, CCAR1, ANKRD50, DBX2, UBE3A, SLC35A3, CYRIA, CSGALNACT2, SLC66A1, PDIA3, RPL22L1, MAD2L1, SMIM8, RAB11FIP1, PI4KA, GCA, ARL5C, API5, CD320, SPC25, ABCF2, GNG11, BRIX1, ITFG1, SH3GLB1, CLEC4C, TMEM71, SH3BP1, UBA6, SLC25A38, CD63, CFL2, RIMOC1, ZNF770, AIM2, RESF1, SARNP, PURA, CETN3, COX20, ST3GAL3, CRELD1, INPP4B, IL9R, EIF2A, SHCBP1, HACD4, NUDT21, VAMP4, TMCC3, TOP1, NEMF, RAP2B, BRPF3, PPOX, ZNF397, GEMIN5, LYSMD3, C9orf40, NME4, LCP1, SELENON, CITED2, CCNG1, GMFB, DUS2, RNF13, BCAP29, TNS3, ZMYM5, SUV39H2, ORC4, ADRM1, FGFBP3, PBK, CD69, CHCHD10, CD164, DOCK11, EIF3E, SERINC1, FLT3, HELLS, TSC22D3, MATR3, PDE4A, BIN1, DLG4, RTP4, CBR1, SMIM1, COL15A1, ZNF778, CAMSAP1, AMN1, PLEK2, ENY2, TERF1, ACACA, KBTBD3, RGS1, MINPP1, DHX40, SMS, STARD8, RIN3, LRRC42, ZC3H6, BIVM, RBM25, TLCD4, DHX36, EEIG2, CD7, STK17B, HSP90AA1, SNCA, ACTR6, MUC13, CST7, TASL, TNFAIP2, PLXDC2, KCNK6, ERLEC1, SLC25A46, SLC25A51, ZFAND6, NUF2, THY1, GBF1, FBXW8, POLR1B, CAPN7, NECAP2, AP2A1, AZIN1, LLGL2, HMGN5, HIF1A, ANXA5, ARSK, GMFG, CUL3, NCLN, PIK3R2, TRIB2, CYB5R4, TXNDC5, DDIAS, YOD1, NDUFAF4, INTS3, JRK, CORO2A, ATP11B, RNF103, AQP1, TCF15, ZNF280C, GPRASP3, MLF1, LMBRD2, POLG, ZBTB46, SLC46A3, SSR3, TMEM69, CHM, NAE1, PRNP, ORMDL1, ZNF518A, ESCO2, RHD, RAB6A, ELOVL5, FBXO44, F10, DMXL1, ZFAND4, FAM111A, CA7, IFT54, ACAP3, CSRP2, RNF130, PDK3, UNC119B, SELENOP, MBOAT2, SCHIP1, BMP7, QKI, RAPSN, PPP2R5B, SPATA6, KAT2A, TPGS1, S100A9, SGIP1, UBA7, ORC2, MARCKS, UBXN2A, FYTTD1, CNIH4, PDE3B, NAT2, EPB41L5, ADSS2, LAPTM4B, CCL23, CASP8AP2, SLC11A2, S100A8, HNMT, PARP10, CD34, ZNF780A, PHOSPHO2, MEGF8, FAM204A, ISG15, SLC25A24, VMA21, SPRED1, NUCB2, SEC63, GTF3C5, AKT3, ITGB2, ASPH, GAA, TM2D1, NAA15, LGALS3, DPYSL2, ZIK1, CEP70, PRKAG2, PLEKHM2, DOT1L, MYSM1, GFOD2, BIK, LPCAT2, TTC7B, ZNF689, DPP7, CAPN2, TUBGCP4, SHKBP1, TP53I13, ZNF182, RGS13, DHX58, PRKCB, KCNE3, CALCRL, STYX, CYP4V2, IL33R, HAT1, UBR4, EIF3J, P4HTM, MIER1, DAPP1, CENPC, TUFM, ZFP62, ZNF654, LSM5, MANEA, N4BP2L2, CLEC12A, KCNJ5, CLK1, CNOT6, GPR65, GRHL2, CLEC4D, CREG1, RUSF1, TNFRSF14, HDHD3, SELENOT, CCNC, RAB27A, GSTP1, RB1, ARHGAP33, KIAA1958, TMEM214, CEPT1, IFT25, CREM, GTF2E2, TRIM59, SSB, CASP1, MTX2, ITGA2B, P2RY1, SCLT1, ABI2, TCEA1, NMD3, KLHDC3, TPM4, ST6GAL1, IRGM, C1orf54, FGF19, TMEM168, KAZALD1, MED25, PROS1, FXYD5, WSB2, LZTS3, TMEM158, BNIP3L, TXNL1, PCDH7, RB1CC1, PTDSS2, CD59, FOXO1, SENP6, SALL2, NOL8, SLC1A4, SF3A2, HAGH, POFUT2, COP1, STRN4, AKT2, PDGFB, TGS1, DNTT, PAX5, CSF1, OXR1, ESYT3, SYNCRIP, KEL, CD48, EVI2B, CXCL12, PLPP6, PCYT1A, MOB1B, EIF2S2, PRPF40A, KNL1, ISG20, AKIRIN2, PALS2, IFITM1, LRRCC1, ATP13A2, ITGA5, TSSC4, KPNA1, SLC38A7, ANKH, SERPINB9, MEIS1, IFI44, DDX50, UCHL1, MS4A3, HAUS3, C1orf162, ZNF34, CYP4F3, ABCB7, RPS24, GNPNAT1, ANAPC10, LNPEP, JRKL, MTM1, NPPC, TTC14, PHRF1, UBA3, RNF213, GAS7, MYOT, STX3, ZSCAN26, RAB32, CNOT6L, MTDH, NDOR1, CGGBP1, ATP6AP2, ACTR3B, GFI1B, UBE2D1, ARHGEF16, RBIS, NEDD9, C1GALT1C1, CRIPT, TMEM184B, KANSL1L, DNAJC16, DET1, EPOR, MBIP, SPTSSA, RBM19, IKZF2, MTERF2, CMTM7, ARMCX6, NXT2, KDM7A, TBC1D19, HYAL2, DSTN, PTGES3, ADRA2A, HTRA2, SMC4, TRAPPC2, BTNL9, LAPTM4A, GPX7, PEMT, RAP1B, PTPDC1, ROCK2, MLST8, UGCG, FCER1G, CD53, ZNF260, RAPGEF3, DUSP6, IRF2BPL, ALKBH7, LRRC58, BEX4, ARL4A, ARMC6, GCNT2, PCMTD1, EFNB1, POLR2K, GP1BB, C3orf38, IPO4, PRDX1, UGP2, SAMSN1, EEF1A2, RPH3AL, DNAJB4, PSMC6, MEF2C, KIAA0825, AUP1, NEU3, SCAMP4, SLAMF7, PURB, CENPK, GPR180, VPS13A, AKR7L, IQCB1, ADGRL2, AHCY, CCNG2, FMNL1, CD55, SAMTOR, TBL3, S100A10, MT-CO1, TTC32, PANK4, CHST1, HNRNPDL, FNBP1L, CHERP, CCL15, TMEM68, RNF11, ATG2A, MT-CO3, TUBB4B, ZC3H15, CD274, NAA30, ACY3, COQ10B, MTHFR, DNAJC5, RAG1, CEP15, CTTN, UNC45A, NUCLEOLIN, ACOT9, LY6S, APEH, SANBR, PLSCR4, KBTBD8, RASA2, SMC2, MT-ND3, DRAM2, SPIB, TRIM5, NME3, DDX51, PAQR8, NCDN, ACVR1, ABHD17B, DIPK2A, TRRAP, CDC27, SCCPDH, SPTB, DDI2, SGPL1, TOMM70, IFT57, AHDC1, MTPN, RCSD1, POLRMT, MBTD1, LAG3, PPIG, ABCB6, PAQR4, USP1, SLA, KIAA1143, FUT7, TMEM156, CD81, CCR1, CYRIB, MT-CYB, TPCN1, MBTPS2, PRKACB, ATP1B3, URB1, HNRNPD, RGS18, KBTBD4, WSB1, ZCCHC10, CASP4, SLC22A23, COPS2, ZFX, TLE6, EIF2B4, ZNF367, MCTS1, HBA2, PAIP2, NUCKS1, AARS2, FOXN2, SERPINB1, CASP6, SIX5, SLC25A33, SH3BP5, CTNNAL1, SGSH, DCUN1D1, NCKIPSD, MOB4, TALDO1, AXIN2, KLHDC1, UBE2O, CACYBP, RAB37, KIAA1328, PGAP4, HECTD4, AP5B1, CPT1C, TGFB3, MZT1, ATRX, MBLAC2, TPP2, SP3, NMNAT2, TTLL12, MTHFD1, BDH1, CA8, SLC7A4, SLC35D2, YME1L1, BCL2L13, COQ4, LUC7L3, CMPK1, DNAJB9, ENPEP, RSAD2, LXN, TEC, SOX4, POP5, FRG1, NDUFB1, NAAA, IL2RG, HELZ2, PRDM16, ZNF446, AP1B1, TASOR, TRMT11, TBC1D8B, C9orf85, VIM, ALDH18A1, GRAMD1C, SNX8, CGNL1, PKD1, SMC3, PLEKHO1, GPS1, BCLAF3, TSPAN32, MIGA2, GYPA, ASB17, ARHGAP5, E2F2, GOLM2, NEURL4, HMBS, ALG1, ARID4B, TRDMT1, SUMO1, SUOX, TBL1XR1, ABCG4, ZNF845, IPO13, CAVIN1, ODR4, SOCS4, KDM5C, SERPINB6, IFRD2, UPF3B, BLTP3A, SHF, PTPRC, RBFOX1, MT-ND2, CPNE3, NUAK1, MT-ND6, BMP2K, AP1S3, HSF1, RNASE6, SCD, RARRES1, JCHAIN, GPC4, TAB3, SYTL1, ATG10, GM2A, MYLIP, ASAH1, CETN2, TNS1, HSH2D, HAUS2, ZNF526, NGLY1, TFAM, ITPRIPL2, HBQ1, PUS3, REV3L, POLA1, ARHGAP6, ANKRD52, ZBTB41, INTS6L, RUNX2, TPST2, CSF2RB, MBNL1, UCHL3, OAS2, ZNF189, ARMCX2, BLVRB, MT-CO2, IMMP1L, TEX30, MAP3K6, APOOL, TMEM44, TMEM161B, TMEM106B, MGRN1, TPH1, CRYBG1, SEPTIN7, C4B, MS4A6A, VBP1, PITPNC1, KMT2B, RAP2C, SERP1, RNF125, FKBP3, ERCC1, PDCD10, OAS1, RTN4R
